Paper: PMC11322575
Source: Rummagene, which extracts columns of genes from supplementary tables. Genes are given as human symbols even where the study used another organism, and not in the table's order.

Column: Table_1.xlsx-PCNSL_vs_Control-Protein
Genes (87): NPTX1, C1R, JCHAIN, KRT1, ALDH6A1, CHGB, SERPINC1, HBA1, GPNMB, VSIG4, TF, PGLYRP2, FCGBP, IGFBP6, PNOC, PEBP1, ISLR, HPX, C5, SERPINA1, C1S, DEFA1, FBLN1, CP, NRXN3, APOA1, OMD, UNC5C, CLSTN1, NPC2, KRT9, FGB, CTSB, CST7, KRT10, A2M, KRT14, CHL1, ORM1, C6, AMBP, PKM, CD14, CACNA2D1, APOH, C4B, TUBB3, ORM2, B2M, COL6A3, CST3, SERPINA7, C3, APOL1, YWHAE, FN1, CFD, CABYR, SERPINF2, PAM, FGG, R3HDM1, KATNIP, CNTN1, FGA, CLU, SERPINA3, SPP1, ACHE, ALB, ITIH2, OGN, RBP4, TUBGCP3, NRCAM, GSN, HP, ITIH4, AZGP1, CFH, LUM, CFHR2, AFM, IGFBP2, ENPP2, TTR, CD163

Column: Table_1.xlsx-PCNSL_vs_other_tumor-Protein
Genes (160): CABYR, RNASE1, PLTP, ATRN, ADAM28, SLK, FBLN1, SELL, ITIH2, TTR, IGFBP6, NELL2, PIP, HBB, LSAMP, C6, C4B, OPCML, JCHAIN, KLKB1, C8B, HSPA8, ORM2, PPP2CB, AFM, CD5L, MINPP1, IGLL5, APOE, C8A, C2, VSIG4, HSP90AA1, PON1, C16orf89, CD59, C1QB, LYZ, C5, CBR1, HPX, EZR, HSPG2, KRT10, DMKN, GPNMB, CDC27, PRCP, MB, C1R, ALDOA, CTSD, LAMP2, CHGA, CPE, FLG, PPIB, WASHC2C, APOH, SERPINA4, APOC3, APOB, RBP4, MASP1, MYO18B, ECM1, PIGR, ITIH4, ORM1, CD14, FGA, LUM, TPI1, CGREF1, ITIH1, ITIH5, SERPINA3, SCG2, B2M, ALB, DDX53, ALCAM, HBD, IGSF8, CDH2, FCGBP, C7, OGN, IDS, APOA1, BCAN, SCRG1, AMBP, C4A, ENDOD1, NEO1, ISLR, ABCA1, SERPINI1, SERPINA1, CHL1, SERPING1, YWHAB, CFH, GAPDH, AK7, EPHA4, LGALS1, MDH1, GC, SPP1, A2M, VSTM2B, HP, IGFALS, QSOX1, MMP2, PTGDS, LPA, HRG, C3, APOD, PLG, LRRC4B, APLP2, KNG1, CTSC, LTF, CTSH, C4BPA, SIRPA, TF, LCP1, APOC1, PROS1, VCAN, AZGP1, RARRES2, SERPINC1, PAM, ZSWIM9, CLU, KRT14, KRT86, DBI, NPTX1, CP, SPARCL1, CNTN1, CD163, APLP1, ENPP2, IL1RAP, RTN4R, LTBP2, CACNA2D1, C1S, HGSNAT, KRT9, FGB
